Paper: PMC6631800
Gene lists read by software from the paper's tables and supplementary files (Rummagene). Names were converted to human gene symbols, whatever the organism studied; row order is not kept.

Column: 12915_2019_675_MOESM9_ESM.xlsx-Sheet1-Human
Caption: molecules are post-transcriptionally processed and cleaved at the 3′ end by the integrator [5, 2**9**]  Table S5. Integrator complex subunit homology. (XLSX 9 kb)
Genes (14): INTS4, INTS1, INTS8, INTS3, INTS5, INTS7, INTS6, INTS2, INTS10, INTS11, INTS12, INTS13, INTS14, INTS9
